Paper: PMC2760133
Gene lists read by software from the paper's tables and supplementary files (Rummagene). Names were converted to human gene symbols, whatever the organism studied; row order is not kept.

Column: pone.0007511.s006.xls-Downregulated_genes-Unnamed_1
Caption: Multiple genes were significantly (p<0.01, at least two-fold) differentially-expressed between these stages (**Table S5**)  Differentially-expressed genes throughout development(0.39 MB XLS)  Click here for additional data file
Genes (288): TRIOBP, RSF1, REX1BD, ZNF628, GM2A, ZNF358, ZNF580, CIB2, INTS1, MPHOSPH6, SIL1, SERPINB9, TNPO1, FBXO31, MBD3, SF3A2, FOXP4, LUC7L3, PCED1A, ZNF444, SLC38A12, CERS4, YIPF2, SUGP1, XYLT2, RABEP2, HYI, EIF5B, WASF2, STOML1, IL6ST, STARD10, ETV5, SMARCC1, PLEKHH1, ARHGEF12, PPFIBP1, NDUFA11, HRAS, MPHOSPH8, ZNF302, TSSC4, MMP15, GPAT4, GAMT, TAF3, NCOA2, EDF1, RECQL5, FBF1, RTL10, ZNF581, RAD54L2, DLGAP4, PAF1, PELP1, LTB, B3GALT6, DCAF16, FN1, SMARCA4, SMC3, RHBDD3, DNAJB9, SLC22A3, HECTD1, CD36, UBE3B, CP, MED16, MGRN1, TP53I3, MSRB2, ANKS6, GSS, PRR5, SFI1, FCHO2, PIGZ, PLA2G15, ABCA7, PTP4A3, MTFP1, D2HGDH, EXOC7, DGCR8, PRR12, UBALD1, TNFSF13B, PACRGL, LYRM2, MED27, RABL6, TMEFF2, MINDY1, VWCE, NFATC2IP, PDCD11, TRAPPC9, ATP6V0E2, LRCH4, NDUFB10, RPL37A, STK11, CCDC107, TCOF1, PTDSS2, CEP295, RIN3, CAPG, SPRN, CSTA, CEP164, SLC35E1, NAT14, DCAF7, HHAT, VTI1A, NIPBL, AGBL2, AP3M1, INSR, TASL, PRKAB2, H2AX, HMBOX1, SOX12, MUC20, NME3, GCAT, TMEM91, GON4L, RIOK3, OTUB1, TSR3, PAQR7, MED13L, NOSIP, SQSTM1, BRD4, FAM161B, CACFD1, DDX27, GOLIM4, SCAMP1, HSPG2, C19orf12, ATP8B1, TMEM201, SULT1A1, EP400, MACF1, G6PC3, CES2, ZNF160, UBE2I, CHST12, CDK10, SPATA2L, SHB, SSU72, PSMB10, ARHGAP33, ZFTRAF1, EHBP1, GSTO2, JMJD4, RBM25, PTPDC1, POLR1B, SHF, MAP3K11, ZNF805, SULT1A2, ROBO4, LRRFIP1, TRIM8, RECQL4, CCNL2, INHBC, LAT, ASPM, ZNF791, AHI1, HEXD, ZC3H7B, HCFC1R1, MIER2, RGS12, UBAP2L, PDXK, SCAF11, RGS10, H2AC17, STAU2, CNTRL, ZNF780B, KLHL22, SAC3D1, RBMX, ESF1, RANGAP1, PUSL1, AGAP3, CLEC3B, NDUFS8, CLIP2, PHLDB2, DDX24, AKAP13, CSPP1, WWC1, NEU4, P3H4, KPTN, NEK1, ABHD2, COPS9, NR1H4, MARVELD2, ZNF579, APLNR, ACACB, ZFP91, DYNC2I2, FANCD2, RPS11, GPATCH8, AP3D1, ARK2C, CCND1, NLN, DCBLD1, SAMHD1, CALR, CIT, HIF1AN, PARD3, KLHL24, NUAK1, FRMD4A, RETREG3, MRPL52, SHMT2, CDK13, PRRC2C, BACE1, COL27A1, UGCG, FGD3, LTN1, SEPTIN9, AHR, PPP6R2, HNMT, LMNA, TCIRG1, KREMEN1, CDC14B, SLC1A4, PGM2L1, LMF1, MED19, USP42, GDPD5, TMEM8B, PCGF2, CCHCR1, B3GAT3, SMPD1, SWI5, HNRNPD, POMT1, MTMR9, TRAPPC2L, CLCN5, VPS9D1, KLF12, CHTF18, PGLS, ERCC1, EME1, MAPKBP1, PHPT1, RREB1, TECPR2, RNFT2, CBX5

Column: pone.0007511.s006.xls-Upregulated_genes-Unnamed_1
Genes (1477): NAP1L4, ALB, SFPQ, DLAT, PPA2, CAND1, ANKRD10, TSR1, TM4SF1, OAZ1, ZNF277, GATAD1, SERINC3, ANKRD12, MED8, SRSF4, SCAF11, MCL1, PACRGL, EPB41L4B, C1orf174, SLC43A3, SUOX, ARID1A, FOLH1, FBXO8, RNF138, LYST, SLC71A1, GTF3C3, ZNF711, HSD17B4, FERMT2, EXOSC3, MOB1B, MTUS1, GRK6, ALAD, PHF20L1, MTRR, WNK3, WASHC4, TM2D1, B3GALNT1, CMTM6, AP1M1, SLC37A4, MXI1, COBLL1, TM9SF2, TRIM23, ARSD, POLR2J2, CACUL1, PLA2G12B, FBXL4, HNRNPF, CALM1, SERPINF1, ATP1B1, MAPK14, C2, FBXL5, TMEM165, KDELR2, DNAJC4, PIK3C2G, DPP4, RMND5A, ABCA1, COCH, CIP2A, KIF1B, HMGCR, NRBF2, IFNGR1, PPP2R5C, SMC3, SRSF9, TM9SF3, RAD1, MCM7, CNOT8, CEP85, H2AZ2, SELENOF, GDI2, ELOVL1, GTSE1, ENSA, PCK1, TMEM14A, FANCM, PLXNB1, TSPAN3, MKLN1, KDM7A, KDELR1, VDAC1, TMEM70, ORC4, ARPC5, MPC2, SRSF8, GALNT5, PPP2R1B, NEDD1, USP9Y, GEMIN7, COP1, AGTR1, HLTF, HIPK1, LIFR, SKAP2, SAP18, RAB4A, TMED5, ASF1A, AHSA1, ITM2B, KCTD9, CSNK2A1, PAK2, SEC23A, RAB3GAP2, APOE, CANX, AMD1, API5, HTATIP2, EXOC5, ANXA7, CDKN2D, GGA2, USP15, DONSON, RAB1A, FAM76A, HNRNPDL, TAF12, AGPAT5, SACK1D, PAPOLA, SLC25A46, PPP1CB, SRPK2, BAZ1A, FKBP5, FEN1, HIPK2, KIF2A, GLRX3, ARF1, DUS4L, GCH1, SAR1B, FUBP1, ACTR3, NPM1, KDELR3, L3MBTL2, FBXO30, ZNF264, PDCD4, GALNT7, BUB3, RPP14, MYO1B, ELP4, RABGAP1L, EP300, SF3B1, ABCF2, LDAH, MAPK1, NFYC, RSBN1, TTC5, COPS8, UBE2C, SLC30A5, SLC30A1, TCF7L2, TAGLN2, TUBB1, ENPP2, CLDN1, FOXO3, NUS1, CEP20, CYB5R4, CDC42, CFL2, PPID, SRRM1, UBE2H, GALK2, ACSL1, CLIP1, MCM4, TRA2B, PTER, TPD52, PKLR, UTP4, SFR1, WBP4, FUS, VAMP3, DCPH1, ATP6AP2, CYB5A, CEP76, EIF2S3, CASP2, EID1, ITGA4, RB1CC1, HSP90AB1, ME2, DNTTIP1, SLC22A3, ADAM10, MED12, GK, CGGBP1, CRKL, DPYS, SPESP1, USP10, RAB14, PRRC2C, DMTN, MAP1LC3B, POLR2K, YWHAQ, TNRC6A, ABI1, DICER1, SRSF6, CMAS, IRF2BP2, ATP6V1C1, KBTBD2, PRPS1, PXK, MLLT3, IGF2R, SREK1, ENO1, ARL13B, TAF9, DDX5, ORC5, PEX11B, NOTCH2, ARFRP1, CREM, APLP2, PRPF4, RTCA, EMC4, HAUS6, ARV1, SLC33A1, METTL13, SELENOT, SH3GLB1, ELL2, C4orf33, PDIA6, ARL6IP6, DNA2, COPZ1, SSBP2, ALDH18A1, SUMO2, NEDD4, RETSAT, SQLE, KMT2C, RPE, BTRC, FYB2, EPSTI1, AGA, CBLL1, NRP1, NLK, TMEM126B, SRP72, MAN1A1, MASP1, NCAPH, TMEM260, ANP32E, BRF2, ALDOB, MED13, ATP8B1, PSMC3, COL2A1, BCL2L1, YOD1, BCL2L11, ATP2A2, KYNU, DCAF17, MESP1, CAPN7, SMAD5, CHST2, MAN2A1, TBC1D4, ARMC1, PIGF, ZNF207, ZCCHC4, PON2, TIA1, PPP1R12A, B3GNT2, RBM6, SLC22A15, NET1, PECR, BRCA2, PIK3CA, PPIF, CHMP1B, HDLBP, SEL1L, MLX, KNTC1, NUP98, TMEM64, CMTM3, SERBP1, OXSR1, MED6, ST6GAL1, TYMS, MED13L, GABPB2, SLC35D1, C3orf38, APOOL, TOPBP1, SLK, SCD, CD46, WDR26, SRSF3, SNCA, IFT25, YBX3, STK38L, CCNG2, ACSM3, CLINT1, ZNF146, CSPP1, MITD1, APOO, BSG, DBT, SUDS3, KLHL7, PSIP1, SLC16A1, DRG2, MCC, TMEM9, SS18, DDX3X, RBM8A, LAPTM4B, GON7, YWHAH, SAFB, RPS27, CSNK1A1, MED23, GBA2, PCGF6, CIRBP, PDIA3, STAG2, SDHD, SLBP, NONO, GFM2, RAB18, PEG3, TSPAN6, SIN3A, LSM4, NFATC3, DIMT1, CTNNA1, PSAP, RNF128, SOCS2, TRAM1, NCK1, NUCB1, MPV17, CHIC2, CYB5R3, TMX1, CYB5B, ANLN, RSPRY1, PABIR1, CDC14B, VTI1B, RIF1, YBX1, PKP4, APH1A, VPS13A, WEE1, LYN, UCHL5, FKBP1A, MAP4K5, TKT, IL1RAP, MYCBP2, WBP11, PDS5B, SUPT20H, SYPL1, ARF4, CYP4A11, GNAI3, ASAP1, TRIM59, PIGQ, CCDC50, MARCHF6, SLC6A9, SNW1, PRMT3, GRAMD2B, FAM13A, IPO11, CDK16, PCNX2, PPP6C, AMN, TIPRL, BPNT2, BOD1L1, ELP1, EIF4A2, XRN1, LYVE1, REPS2, ITPRID2, MCCC2, LRRC28, DTL, UPRT, CPNE3, DNAJC3, KLHL23, ERLIN2, RALGAPB, DPPA4, NMD3, XPO7, MPHOSPH9, CIDEB, GCLC, TMEM245, AREL1, USP16, TOR1AIP1, WIPI1, EIF3J, ITCH, NMNAT3, CLCC1, MED1, FAM149B1, DSTN, OIT3, URI1, CYP51A1, ADH5, ANKLE1, RHOA, TMEM230, ACTB, MATR3, WFS1, PTP4A2, SMARCA1, PRPF40A, RFC5, FAM120A, MLLT10, POGK, VPS50, SETD9, NEMF, KIF2C, RPRD1B, DSG2, PAXBP1, SFT2D1, CRTAP, DUSP1, PRRC1, EDEM3, ACSL6, SLC2A2, PGK1, SH3GLB2, MCEE, MIS18A, CKAP2L, CLASP2, PPP6R3, ADD1, FBXO3, ACVR1, MTFR1, ATF1, PRRG4, PRELID3B, MRPL44, CASD1, NFKB1, ABHD6, KLF13, FARSA, NFIA, POLE2, NUP210, RBMS1, ERBIN, TNRC6B, LRCH3, WNK1, CNOT9, MGST3, PGGT1B, JAK2, MBOAT2, UBR2, TEX261, MED21, CDK2, CRYZ, MED28, TSN, HAT1, CDC40, ADAM9, MRPS28, OGA, ALDH6A1, DDX21, DAZAP2, AP1AR, NARS2, PIK3R1, ADNP, SLC30A7, LAMP1, ILF3, VTA1, PNO1, VSNL1, ADSS2, BUB1, ARPC1A, MARCHF7, PRIMPOL, RAPH1, SIGMAR1, OGT, DCUN1D1, STARD4, AXL, NNT, ATOSA, EXOSC2, UBE2B, FNTA, SNAP23, ASCC1, NR3C1, KDM3B, SERP1, H3-3B, E2F2, TPX2, LOC389831, ST6GALNAC4, BTG3, ARHGAP5, HSPA8, TAB2, SDE2, UBE2G1, BET1, C1S, PLK4, SH3BGRL, UBE2T, SAE1, ACHE, PRIM2, SLC35A3, SREK1IP1, FIGNL1, PCBP2, LINS1, CEP55, POLR2E, RIDA, GSE1, FKBP4, AP5M1, YIPF5, TMED2, PSENEN, PREP, RPRD1A, ZNF148, KLB, TFR2, ADD3, VPS37A, SRSF7, CAVIN2, TPR, USP24, SEC22C, MAPKAP1, MMP14, PDCD6IP, TAF11, ARFGEF1, NCAPG2, STX3, DHRS7B, TMEM14B, POLR3C, CAPZA2, CDC27, PA2G4, PTGR1, HBP1, SLC17A9, MED7, LARP4B, LCP1, RARS2, FDFT1, NPL, ANXA4, SLC29A1, MAZ, UCK2, CCNDBP1, SLC25A11, PARG, ARFGAP3, MAP3K7, ATL2, PTK2, PCGF5, HIF3A, LDLR, DDX42, BAG2, XPNPEP1, CREB1, GNB5, MAP2K1, HLA-DRA, CSTF1, UBXN4, PSEN1, INTS6L, HNRNPD, KPNA1, RBM7, ZFYVE21, ARHGDIB, FRYL, CNOT7, ETNK1, ZDHHC17, SNAPC3, TXNDC16, DMAC2L, SF3A1, DNAJB4, PRMT6, SPECC1, SULT1E1, CDC16, GORASP2, PSAT1, LRRC59, HMMR, PIGP, ARMC10, TFDP1, CPS1, CHMP2B, AP1S2, RELCH, RIT1, CPB2, SMARCA4, REL, NSD2, LIPA, EPG5, TM9SF4, PSMD10, PLG, FREM3, PIGC, ZNF644, DRAM2, ERLEC1, NUP50, MAP4K3, MGST1, RBM15, SLC39A6, PRPF18, HMGCS2, WDR1, ARIH2, NSMAF, RAB2A, SETX, DDX52, TM4SF4, IPO5, UQCRC2, CDV3, CDC6, OAT, FAR1, POLE3, SARDH, MRPL39, FBXO9, ADIPOR1, FCER1G, SAV1, USP38, TBL1XR1, OSTC, GLYATL1, HMGCS1, CITED2, ITSN1, PHOSPHO1, EEA1, FNDC3B, N4BP2L1, PTPN12, NCAPD3, PRPS2, UBE2G2, MRPL30, AP2A1, PHF23, HGD, AKIRIN1, SLC38A4, EML4, C9orf40, NPC1, NECAP1, C1QBP, ZNF746, GABARAPL2, CLU, RBM22, CDYL, PCBD1, SPEN, PAWR, ALDH1A1, R3HDM4, PCSK6, CYP3A4, SPART, LRRC41, RNASEH1, SNX2, YEATS4, CDKN3, ENOPH1, STRN3, DCTN4, LARP1, FZD5, AMMECR1, STAU1, GHITM, PGM2L1, CD58, SDC2, HSDL2, TADA1, TGFBR2, MAP2K2, NPRL3, CALCOCO1, NOLC1, ANXA5, TXLNG, HECTD1, MAPRE1, LPIN2, TMF1, RBBP4, VANGL1, BACH1, MTMR4, VDAC3, ZFP36L2, TTPAL, MARCHF5, ABHD5, PDCD10, INSIG2, CDC50B, SLC16A10, TRIM13, MANEA, AK3, CEP57, MTO1, CYP3A7, HSPA13, CAT, TUBGCP5, SLC38A6, SIAH1, PANK2, GSPT1, ERMP1, SGPP1, ALDH3A2, OSBPL9, KCTD6, SETD2, PSMF1, UBXN7, SCML1, MPEG1, NAA25, RAB8B, CCNF, SNRNP40, ABHD12, CCT2, SEC61A1, CDK7, RPS6KA3, GFI1B, SERPIND1, KPNA2, TMPO, MTPAP, ADH1A, MOB4, HLA-G, TASOR, TIMM21, OXR1, HIBADH, CNBP, NIPBL, REXO2, ACOX2, RNGTT, SMCHD1, PTBP3, BIRC5, ACSL4, LRIF1, CPQ, AKAP1, PTBP1, SMG8, CRK, KLHDC3, NEK2, ART4, CDK8, AIDA, PRUNE1, USP34, HSPD1, DDX20, SPTA1, TRA2A, PNN, CFI, HEMGN, CASP8AP2, ZNF512, ACP1, MIER3, PSMA1, SCP2, RANBP9, USP32, MBD4, LARP7, ID1, KIF20A, ERG28, RAD17, USP21, CKAP5, SPRED2, RDX, LAMTOR3, PCMTD1, MSH6, LTAP1, RAC1, UBA6, CDK19, BLOC1S6, HNRNPU, OCIAD1, ABCC2, CFLAR, RAB5A, ANAPC5, SNRPN, KLF3, RNF115, EGLN1, PDE8A, SDC3, SMARCA2, MRPL50, DNAJB9, IDE, RICTOR, IFNAR1, GDE1, ASCC3, NAPA, MRPL43, METAP2, SLC1A5, FBLN1, MS4A6A, TMEM41B, TTC17, ACLY, AKAP11, QKI, GBA3, CLDND1, SET, VAPA, SPAG9, PPP1R2, DDC, CYBB, JMJD1C, MSI2, MDN1, NAT1, NECTIN2, ELAVL1, RYK, GYPE, ZNF304, PGRMC1, RUFY1, DNAJB6, SC5D, XRCC4, EIF4E, TSEN15, WAPL, NCEH1, YWHAE, OIP5, DZIP3, EXOC6, WDR48, SPG7, DNAJC10, NCOA3, APOB, MED30, PAH, PPP1R21, C6orf62, SCYL2, BNIP3, TCAIM, CPSF2, TMEM168, RAB5C, PHF2, NADK2, CLCN3, CENPF, RCHY1, MGAT2, SINHCAF, TRPC1, PRMT5, RHOBTB3, SMIM7, AP3B1, RAP2B, CTTN, PARPBP, MT1G, TXN2, TRMT13, HAPSTR1, PROX1, CPEB4, B2M, AQP1, PRPF31, TRMT1L, PCBP1, SEC23IP, ATG5, UGCG, PLD1, MCUR1, ZXDC, DLG1, CTH, UBE2N, NUDT21, TBCEL, AK2, GART, PNPLA8, SELENOP, NREP, HNRNPC, FBXO7, SLC66A3, HHEX, INIP, NFYB, MTERF2, RIOK3, ATP6V1B2, TRIM58, EPOR, OSBP2, CDC5L, ZNF12, PRPF39, DUSP5, JAK1, IDH1, PSMA3, LUC7L, ERLIN1, ANP32A, RMND1, CRHBP, ZBTB1, PDLIM5, CAST, PDZD8, NFATC2IP, PPP2R5D, FBXO34, RPS23, NSUN4, ZHX1, PICALM, RPS6KB1, LUC7L2, CHORDC1, TAF1A, UBE4B, SENP2, PAG1, ATAD2, RC3H2, PIK3C2A, PTPN11, XBP1, PRP4K, RAB2B, TCEAL8, BRCC3, MRPL42, ODF2, EIF5, PPM1D, GFM1, LAP3, RCL1, HADHA, SLC25A39, TSC22D1, RLIG1, MBNL1, TOMM22, ARL6IP1, STX16, CCDC117, INSIG1, SLC2A9, PUM2, SLC11A2, GATD3, MAT2B, AJUBA, RPA1, SRR, ATG10, SGCE, ARL5A, PARP9, SERINC1, BEX4, ARPC4, SNX5, IMMP1L, ORMDL1, TFRC, SRSF2, ZNF765, PRKAR1A, GAPDH, VIRMA, DNAJA4, GATM, FNDC3A, CALD1, FH, ROCK1, PIKFYVE, HNRNPH1, GOLGA8B, HMGN5, CREBZF, STK38, MIB1, CCNL1, GAB1, VEGFA, ANAPC10, PSMD12, RFC3, TXNRD1, CLN8, DCAF11, CLN6, RHAG, KIT, DDA1, DVL3, C5orf24, TOB1, STEAP1, FMO5, TDO2, SNX9, TANK, UCP2, ASPH, GPSM2, NOL7, SRGN, TAF4, IL6ST, E2F5, LMBRD1, NID1, SNX3, HMGN4, NAMPT, RSL24D1, NDFIP2, PGD, PI4KB, FGB, FGFR1OP2, SIAH2, MAGI3, SLC23A2, SUPT4H1, MTX2, TBL1X, NAA50, RBP4, MFN1, GPX3, ST13, NCBP1, MAPRE2, RFC1, MAT2A, ATP6V1A, PIBF1, TRIOBP, IGFBP3, BAG1, SEH1L, MS4A4A, AZIN1, ABHD3, BRWD1, BAP1, GYPB, DHX15, PNKD, UBR3, GANAB, CSF3R, GADD45A, AKT1S1, SLC4A1, U2SURP, SRPK1, TFCP2, ATP13A5, TMEM9B, SMAD2, SPTLC2, PPP1R11, PLEKHF2, ITGA6, SLF1, TMEM181, SKIC3, SCFD1, TLK2, SMARCAD1, TOP2A, ACAD8, ANGPTL3, YES1, INCENP, PSMD5, GET3, CFAP100, DHX36, GTPBP10, KIF23, ENPP3, SLC25A37, FNBP4, NUP153, COG5, TUSC3, TP53, PRKDC, PPA1, ANKRD28, RHBDD1, PTGR3, RNASE4, NFYA, PRKAR2B, DAD1, COPB1, RBMS3, GTF2H2, TTF2, SMAD4, CUL2, SERPINC1, FAM20B, NEDD4L, IPO7, DKC1, TUBGCP3, TGIF1, KIF14, PEG10, CHPT1, POT1, GOLGA7, THBS1, SYNCRIP, SLCO2B1, HNRNPA2B1, CAPRIN1, CYC1, ORC2, ELF1, PEX3, SCOC, MINPP1, PYCR2, PPP1R15B, DCTD, HNRNPK, TENT2, HERPUD2, SH3D19, MRPL18, HBS1L, BNIP3L, XRCC5, MAGOH, DLD, DDX18, UBE2D3, PRDX3, RAPGEF6, SSBP3, PCID2, XRN2, RBPMS, MYC, AGO2, MORC3, SEC62, CTSC, KCTD3, NDRG3, HSPA4, ZSCAN32, BCL11A, POLR2C, ATM, XPOT, SMC4, YWHAZ, MIER1, PTP4A1, NUDCD2, SLC38A2, EIF2AK1, NRAS, SRSF1, DNAAF5, PSMC2, FOLR1, MPDU1, DERL1, LAMP2, NUP62CL, RANGAP1, KRCC1, NR1H4, SLC39A8, SMIM8, P4HB, MAD2L1, GPBP1L1, VSIG4, MS4A7, SKIC8, FAM76B, MVK, MSH2, NSFL1C, UBE2M, CHST11, ARFGEF2, POLR3F, APPL2, APC, STIP1, GYPA, GCLM, CERS2, SEC11A, CHEK2, ITGB1, DEPDC1, RASA1, PAK1, ZBTB44, PBRM1, PEX2, CCNE2, TRRAP, USO1, CD164, MIA3, KDM6A, GLS2, SSR1, RABGGTB, YTHDF3, RRM1, ZBED4, WTAP, TMCC2, CFL1, GLUL, COMMD10, FGFR2, PCMTD2, WIPF2, SEPTIN10, BCOR, PAPSS1, CNOT6, ALKBH5, CYP20A1, SENP3, ATP7B, DEGS1, DENND4A, NIPA1, NR5A2, SMARCC1, DARS1, CPSF6, ATP11B, AASDHPPT, THOC2, TMCO1, BUB1B, M6PR, PCMT1, ARMC8, ANKH, ABHD10, NDRG2, RHEB, PCNP, LMAN1, LACTB, CLPTM1, NFE2L2, SNRPD1, CALU, RAP1GDS1, ITFG1, SLC16A9, THAP1, GPHN, SLC9D1, ST3GAL6, SEC23B, RNF123, PPARA, PBLD, CDK17, FASTKD5, PLSCR1, CA2, ATP6V0A1, PNPT1, DIS3, C6orf120, SNRNP27, TRIM10, SULT1C2, ASAH1, RDH10, NCOR1, TLN1, YRDC, CTDSPL2
